Paper: PMC4195921
Gene lists read by software from the paper's tables and supplementary files (Rummagene). Names were converted to human gene symbols, whatever the organism studied; row order is not kept.

Column: openhrt-2014-000116.nxml--Gene
Caption: using next-generation DNA sequencing.18 Two pathogenic mutations, six VUS1s, and three VUS2s were identified (**table 2**)  Sequence variants identified through next-generation DNA sequencing of 48 cardiomyopathy-associated genesDSG2JUPVCL−§MYH7TTNDSPABCC9PKP2−‡
Genes (8): ABCC9, DSG2, DSP, JUP, MYH7, PKP2, TTN, VCL
